Gene lists read by software from the paper's tables and supplementary files (Rummagene). Names were converted to human gene symbols, whatever the organism studied; row order is not kept.

Genes (8): ATG7, BTG1, FSTL1, PNPLA2, PRDM16, TFEB, UCP1, VEGFA
Column: fendo-14-1114767.nxml--Gene
Caption: several potential marker genes that are involved in regulating BAT/beige adipose tissue whitening ( **Table 3**)  An overview of the potential biomarkers of BAT/beige adipose tissue whiteningATGLATG7BTG1BMP-7PRDM16IFN-γFSTL1LncRNAsTFEBUCP1VEGFVEGF-A

Paper: PMC9978510
